Paper: PMC6344377
Source: Rummagene, which extracts columns of genes from supplementary tables. Genes are given as human symbols even where the study used another organism, and not in the table's order.

Column: 41380_2018_292_MOESM13_ESM.xlsx-nde1_deseq2_results_fpkm_csv-Ensembl_ID
Caption: of a ventricle with characteristic apical staining of the neural specific N-cadherin (Supplementary Figure **5a**)  Supplementary Table 5
Genes (629): NRSN2, RIPOR1, SLC39A4, LGI3, PCDHGC3, AMZ1, ARHGAP18, MYL9, EPHA7, TAS2R3, DRD4, PRDM16, HYPK, ELK3, PFN1, OTOG, IFT20, UNC93B1, ADAM20, ZMYND15, GNB4, PUDP, BZW1, FBXO31, RENBP, GALR3, EXOC3L2, CEACAM1, CYP2C8, CAMK1, APLN, GTF2E1, TRAF1, ABLIM1, LZIC, ZNF598, WLS, DCHS2, PLXNA3, MUC20, STAT6, ECEL1, TTC27, RRN3, ABCA7, PSAT1, ASB4, KLHL27, LRRC10B, DHRS4L2, PKDREJ, C22orf15, MISP3, FILIP1L, LRRC73, ARSJ, GPX2, MAFG, TMEM45A, CCDC68, GPR12, ZNF460, CLMP, FAM86B1, ACAP3, SMC2, ABCG2, GALC, FKBP1A, MAP10, TEX14, CORIN, GPX7, PRPF40B, ACSBG1, APCDD1, TGFBR2, ABCB6, RNASEH2A, MYH10, PHLDB1, CLIC4, TSPAN9, MFSD2A, ARRB1, MAGEH1, CLASRP, MTCH2, GPR61, B3GLCT, PLS3, ZNF483, ITGB6, IBTK, C9orf40, ZCCHC18, GNLY, L3MBTL4, ENO1, TNFRSF19, ADGRG6, SLC47A2, SUV39H1, SPMIP6, MTFP1, NKAIN2, S100A13, UAP1L1, SPATA31H1, MET, PDIA2, DCUN1D3, TRIM7, P2RY4, GLMP, LAMA4, CCNO, PRSS23, GAS6, NEURL4, UQCC1, FAAP24, C2CD2L, ME3, PARVA, DLX6, EID2, SPOCK1, CALCR, HSPA1B, ZBTB49, ID3, MRPS18A, MBOAT1, PIP4K2A, ADAP1, TNMD, IL16, MEIS2, PTPRQ, CTSZ, TMEM259, GYPC, GPS2, BTBD16, STRC, ARFGAP1, MAP3K20, NAT9, RNF135, NDUFAF1, TK1, PARP9, ANGPT1, GLA, DCAF4L1, SNX16, CLCN6, HNF4G, FHIP1B, TPM4, METAP2, SLC5A3, CEP295NL, SYNGR3, LDHA, MAOB, SLFN5, NT5E, GPR173, C10orf67, MARCHF3, SLC40A1, WDR74, FAM111A, HM13, GRHL1, C1orf52, CHD5, TM2D3, SNX14, OLFML3, TPRN, DENR, TMEM119, GPD2, STYXL1, EPCIP, IDUA, CAP2, RBM6, PIDD1, EID3, MYZAP, VMAC, IL21R, RGS9BP, ECE2, MSN, ATP7A, DOCK10, NECAB3, MYH7B, TRIM14, POGLUT3, B3GALNT1, CUZD1, SH2D4A, IPPK, PAM16, HSPA2, CNBD2, TUBA4A, AARSD1, WDR97, SOCS7, C2orf80, GNRH1, C1orf74, APAF1, DUSP6, ENTPD2, MMP10, PTPN23, DERL3, S100A6, STEAP1B, AOC2, TMEM37, MNX1, PCK1, LENG8, PAPSS2, ETV1, SERPINB1, RGS7BP, KCNG3, AARD, FKBP5, DIS3L, STK32A, HUS1B, PEX11G, GLT8D1, NDUFA8, KCTD16, NPRL2, ARPC5, MCTS2, CTHRC1, TENM3, GTF2H5, NPIPB11, CAV1, VOPP1, CEBPA, LSMEM1, NPDC1, DGKK, RHPN1, COL20A1, BICDL1, MYO1A, CARMIL1, NFE2L3, CDC42EP1, RRS1, COG3, YPEL4, AIRE, GLT8D2, SLC5A2, PRPH, OSBPL7, CALHM6, SIPA1, SLC11A1, ARHGDIB, C12orf42, DPCD, TJP3, TUBA1C, LRRC61, HTATIP2, C1orf162, KHDC4, SIX2, ZMAT4, PILRA, EGFL7, RCSD1, L3MBTL1, DLK2, PARVB, ARSI, RNF170, MEDAG, RHCG, NUP37, IZUMO4, ACY1, PUSL1, FOXL1, SPSB3, ACO1, SHROOM4, TMEM35B, SERINC4, SGSM3, ANKRD63, HNMT, SLC25A29, CDK20, S100B, ACHE, TGM1, SLC16A5, PGAM1, MARVELD1, TRAM2, SH3BP1, CFAP77, CPEB1, FAR2, COL5A3, CRYBG2, CNMD, DNAJB2, BAIAP3, SCN1A, RSRP1, FADD, SNAI2, KIF4B, PADI3, FAM161B, TNFSF9, CDH1, EAF2, DDX60, CAPN10, RNASEK, PLA2G4B, OXNAD1, GDF10, LHCGR, FES, LRRC1, MX2, GRIN1, LTA, ACTC1, LCNL1, PECAM1, TLNRD1, WDPCP, ZNF382, JMJD6, OAS3, POLR2A, MPP4, SHISAL2A, RASL12, DPH7, KANK4, TUBB6, PLK5, CBFA2T2, OAZ3, HEATR1, ERN2, TMEM95, ACOT4, IRAK1, NMRK2, CTXND1, ATP6V1E2, CASP8, CNTNAP4, TRIM38, TIMP4, ALDH3B1, PCK2, KCNJ14, PLAAT1, C20orf204, DOCK2, DCPS, C1orf202, TM4SF1, YWHAB, TCAP, APOBEC3G, PLCB2, FN3K, PCSK1N, APBB3, ARAP3, ZNF658, CA3, RPP25L, CCBE1, FAM20B, HAGHL, MATK, DDX51, FLI1, MATN3, PSPN, ARFGEF3, CARD11, FXYD5, SLC34A3, ADRA1D, ZXDC, INSM2, POMGNT2, LARGE2, BTNL9, SYNJ2, KCNJ3, EVC2, EML6, PPP3CA, EIF3C, HAS2, TSPYL5, CLK3, HACD4, NPIPA1, TEAD4, NPAS4, SRD5A3, PHF1, ZBTB8B, DAGLA, SOX8, ANKRD10, MARCO, SAFB2, TAS2R30, RIGI, TFPI, SYTL2, PHETA2, ANKRD13D, CCNK, PNMA6A, ROCK2, KLRG2, INPP5D, TULP1, ZNF257, S100A2, USP36, JAKMIP3, OSBPL2, ANO3, HAP1, CENPW, P3H2, CAPS, TULP2, VWA7, ICAM5, CCNP, MARCHF10, ANKS3, GNG11, OTOGL, SRPRA, RAB31, TASOR, RBMS3, GPC5, MROH6, PYGL, GNPNAT1, FUCA2, ENPP1, DESI1, CALHM2, CD248, PLEKHA2, CD93, WHR1, STK32B, TMEM100, SLC39A5, LPL, KLC2, ALOXE3, ACTR5, COL15A1, PILRB, GLIPR1L1, CXCL6, DEDD2, PDXDC1, CCDC90B, VIPR2, ADAM19, EML5, ZNF311, HIF3A, C17orf67, BHLHE23, GRM4, CYTL1, GDF15, PCOLCE2, GSS, ETS1, LOXL1, EPHA3, ADGRA2, SPTY2D1, INTS15, E2F4, CHST2, TRIP13, MXRA5, DLD, ACVRL1, SLC22A3, USHBP1, LGALS1, SS18L1, CACNA1D, ELOVL7, CHRNE, CDK11A, SYNE3, DTX3L, NEUROD2, HERC6, IL37, CERS1, POLR3G, EDNRA, MZB1, SPTLC3, HSCB, GET4, PLBD1, TTC22, FDXACB1, EPHA1, HSF4, PPP1R15A, KLF3, PIK3R5, PCDHAC2, RAB7B, MIB2, IL2RB, CCR7, E4F1, PFKFB4, ELMO3, JAGN1, ARHGAP44, SGK2, PISD, IFI16, RHBDL1, AFAP1L2, GALNTL6, TXNDC17, CATSPERG, ITGA8, CSRP1, SDSL, HAS1, MIGA2, MDFIC, DNHD1, PHGDH, TLR4, EFNB2, LRIT3, FBXO2, ITGA4, MIXL1, SAMD3, PTF1A, LHX2, PREP, NUP43, MYRIP, HLA-DMA, PRDX3, EZHIP, PLOD2, KIF25, FAM50B, FAM90A1, RASSF3, CHURC1, PDP2, TES, TXNDC2, COX6B2, RIN2, CKLF, GGCT, IKBKE, CALCRL, LAMP5, CCDC85A, CCNL2, KCTD12, KLC4, THY1, PCOLCE, KLHL21, TNS3, NOMO3, TRPV3, SLC17A8, IARS2, HOXA2, STX17, SEMA3A, NSUN4, S100A16, IFI30, BCAT1, BSCL2

Column: 41380_2018_292_MOESM13_ESM.xlsx-nde1_deseq2_results_fpkm_csv-Gene_name
Caption: of a ventricle with characteristic apical staining of the neural specific N-cadherin (Supplementary Figure **5a**)  Supplementary Table 5
Genes (630): CALHM6, GLMP, FKBP5, NOMO3, ZNF483, IKBKE, PAM16, ZXDC, NFE2L3, ADAM19, RGS9BP, SRD5A3, DHRS4L2, LDHA, TES, CLMP, NECAB3, TMEM35B, CCNL2, SLC22A3, SMC2, UQCC1, FAM20B, OSBPL7, IZUMO4, CCDC85A, AOC2, RRS1, DCUN1D3, VMAC, ALDH3B1, MT-ND6, CPEB1, PRDM16, ABCB6, CCDC68, DCPS, ITGB6, ELMO3, CBFA2T2, SGSM3, CCDC90B, SYNE3, ACO1, CKLF, ARHGDIB, CFAP77, NEURL4, DNHD1, IL37, CORIN, SLFN5, CATSPERG, HIF3A, HNMT, LGI3, RHPN1, TTC27, IDUA, S100A13, SLC47A2, ACY1, CAV1, CLASRP, DDX51, TNMD, CDC42EP1, EPHA1, C1orf74, C12orf42, PCSK1N, HSF4, SYNJ2, CCBE1, RCSD1, KLHL21, AIRE, CEBPA, TSPYL5, INTS15, PGAM1, SLC16A5, ECEL1, TENM3, KLF3, EPHA3, TLR4, CXCL6, OTOG, CUZD1, ZMYND15, CALHM2, RBM6, EIF3C, COX6B2, TEAD4, TM4SF1, WDPCP, CERS1, THY1, GYPC, SH2D4A, SDSL, TLNRD1, IPPK, BCAT1, MRPS18A, MYH10, GNPNAT1, ITGA4, TGM1, TNFRSF19, POLR2A, PSAT1, CASP8, NPRL2, OSBPL2, EZHIP, MYL9, PFKFB4, PIP4K2A, COL15A1, PLEKHA2, PLOD2, SNX16, FAM86B1, LRIT3, NPIPA1, TIMP4, ETV1, SLC11A1, SYNGR3, LSMEM1, RASL12, KLHL27, SERPINB1, OXNAD1, TRPV3, ARHGAP44, COG3, DCHS2, HSCB, ICAM5, PHLDB1, AMZ1, GTF2H5, UNC93B1, HAP1, SHROOM4, MYH7B, PISD, FHIP1B, OAS3, PTPRQ, CEACAM1, ADGRG6, IBTK, ZNF257, CAPN10, ANKRD13D, SPTY2D1, LOXL1, PYGL, CAP2, EML5, GPS2, MATK, PLK5, ZBTB8B, SAFB2, SLC39A5, INSM2, PRDX3, PILRA, GGCT, GALR3, NSUN4, TSPAN9, ENPP1, ABLIM1, WDR74, ANKRD63, GPR12, KCNJ3, CHURC1, E4F1, APBB3, FBXO31, ANKS3, DNAJB2, SGK2, BICDL1, TRIM7, GPR61, CDK20, DEDD2, C10orf67, LZIC, ZNF382, NKAIN2, MISP3, GET4, RNASEH2A, MIGA2, CDK11A, NUP37, ADRA1D, DOCK2, PDPK1, P2RY4, NPDC1, POMGNT2, CHRNE, SIX2, C2CD2L, PCOLCE2, C17orf67, IFT20, PIDD1, GALC, CTXND1, LENG8, FAM161B, TNFSF9, TMEM95, STEAP1B, CD248, TRIM14, PUSL1, LRRC1, HAS2, MATN3, TRAF1, ARFGEF3, SUV39H1, MARVELD1, RENBP, TASOR, NDUFA8, TTC22, TAS2R30, FLI1, NRSN2, MTFP1, PCDHAC2, PLS3, PTPN23, NPAS4, ZNF598, HOXA2, PDXDC1, PCK2, DESI1, VOPP1, SAMD3, LHCGR, FES, EID2, NAT9, APAF1, RNF135, FAR2, PADI3, EAF2, YPEL4, TRIM38, PPP1R15A, MPP4, MDFIC, OTOGL, DUSP6, SEMA3A, CAPS, GSS, ARSJ, TPM4, GLT8D2, EFNB2, DERL3, MAP3K20, RIN2, ADGRA2, TFPI, PHETA2, RPP25L, STYXL1, EPHA7, IFI30, FAM90A1, FAM50B, JMJD6, EDNRA, FN3K, ARPC5, GLIPR1L1, ME3, NUP43, SLC34A3, MNX1, PREP, PDP2, PAPSS2, IL2RB, GDF15, HACD4, BSCL2, PRSS23, L3MBTL1, ADAM20, ALOXE3, TMEM37, SPOCK1, PHF1, LARGE2, ASB4, UAP1L1, HUS1B, RASSF3, SH3BP1, ACTR5, SHISAL2A, CARMIL1, SLC39A4, KANK4, ROCK2, SLC17A8, SYTL2, C20orf204, FXYD5, RBMS3, GPD2, APLN, STX17, HEATR1, LTA, NDUFAF1, TXNDC17, MXRA5, MET, TUBA1C, CHST2, TPRN, RIGI, ITGA8, IL21R, ZNF658, S100B, PCOLCE, TCAP, IL16, MMP10, CNBD2, MEDAG, TNS3, FADD, PIK3R5, MAP10, SPTLC3, C1orf52, TULP1, GNG11, PSPN, POLR3G, PLA2G4B, PRPF40B, C1orf162, HTATIP2, SIPA1, DDX60, HAGHL, PLXNA3, DLD, PDIA2, FOXL1, TMEM100, EPCIP, CLCN6, KIF4B, PARVB, JAKMIP3, MFSD2A, CTSZ, GNRH1, CALCRL, LRRC61, S100A2, PLBD1, P3H2, ACSBG1, SNX14, EVC2, KCTD12, ACAP3, C9orf40, CACNA1D, SOX8, PLCB2, ATP6V1E2, GPR173, CEP295NL, STRC, MAGEH1, HLA-DMA, ACTC1, HNF4G, PCDHGC3, KLRG2, APOBEC3G, TULP2, ETS1, TAS2R3, CRYBG2, STAT6, FUCA2, LAMA4, NEUROD2, CAMK1, TRIP13, ACOT4, SPSB3, C22orf15, SCN1A, CNTNAP4, HSPA1B, KHDC4, KIF25, TM2D3, E2F4, GPX2, DLK2, SLC40A1, VWA7, ENO1, GTF2E1, MEIS2, BHLHE23, INPP5D, ATP7A, MTCH2, RNASEK, JAGN1, DENR, DGKK, BTNL9, AARD, MZB1, EML6, HM13, GPC5, B3GALNT1, WHR1, ARSI, APCDD1, MX2, PARVA, NT5E, PILRB, CALCR, FKBP1A, CA3, TMEM259, ELK3, CLIC4, HAS1, EMG1, FAM111A, MIB2, IRAK1, BTBD16, CTHRC1, C2orf80, SNAI2, FDXACB1, MAOB, TUBA4A, TMEM119, NPIPB11, CNMD, GLT8D1, GDF10, TEX14, PEX11G, CCR7, ANKRD10, DPH7, LHX2, AARSD1, MROH6, CENPW, CCNO, TGFBR2, SRPRA, DPCD, STK32A, B3GLCT, EID3, GAS6, MYO1A, MYRIP, MIXL1, DAGLA, ACVRL1, CCNP, ARAP3, PPP3CA, RIPOR1, WLS, FILIP1L, PUDP, FBXO2, LCNL1, CSRP1, MCTS2, CHD5, SERINC4, LPL, BAIAP3, DOCK10, PLAAT1, TXNDC2, COL5A3, NMRK2, GNB4, KLC2, ADAP1, EXOC3L2, CCNK, MSN, ELOVL7, LGALS1, TK1, GALNTL6, CDH1, VIPR2, KCTD16, ANO3, S100A6, TMEM45A, HYPK, SLC5A2, OAZ3, ZCCHC18, OLFML3, DTX3L, ERN2, RNF170, SOCS7, TRAM2, KCNJ14, RAB7B, RGS7BP, RAB31, ID3, BZW1, GLA, ANGPT1, PKDREJ, ZBTB49, MAFG, GRM4, PCK1, MYZAP, RRN3, RHBDL1, DIS3L, PECAM1, GRIN1, KCNG3, L3MBTL4, DRD4, SLC25A29, ZNF311, ACHE, CYTL1, STK32B, F8A1, PARP9, HERC6, CARD11, GRHL1, IFI16, GNLY, PHGDH, SPATA31H1, RSRP1, ARHGAP18, PTF1A, METAP2, ABCG2, DLX6, TUBB6, ABCA7, USP36, LRRC10B, TJP3, KLC4, PFN1, ENTPD2, MUC20, WDR97, PNMA6A, ECE2, MARCO, IARS2, ARFGAP1, S100A16, MBOAT1, COL20A1, CLK3, CYP2C8, ZNF460, USHBP1, FAAP24, AFAP1L2, CD93, SS18L1, PRPH, SLC5A3, RHCG, ARRB1, DCAF4L1, HSPA2, ZMAT4, GPX7, SPMIP6, EGFL7, LAMP5, LRRC73, POGLUT3, YWHAB

Column: 41380_2018_292_MOESM14_ESM.xlsx-nde1_deseq2_results_fpkm_csv-Ensembl_ID
Caption: of the top 20 most significant up and downregulated genes are shown (Supplementary Figure **6**)  Supplementary Table 6
Genes (434): ETV4, ABCC3, DUSP5, PTPRB, CPS1, NPIPA1, CXCL6, S100A3, GPD1, OSMR, KCNJ2, CARD11, PLEKHA4, TRIM61, FILIP1L, ACSS3, NT5E, STC1, MLIP, GLA, TPM2, OSCAR, TMEM184A, COL28A1, TRPM6, BCL2L12, TNFSF12, CCDC68, EMILIN2, IFITM3, ZAP70, C4B, CLTRN, LMCD1, RAB13, PLBD1, KCNH1, OR9A4, ZNF575, KRT18, HERC6, VEGFD, EPCIP, SPOCK1, TM4SF18, HSP90B1, NIPAL4, TNC, SRPX, CHST8, CCDC80, RCSD1, TNFRSF1A, ALKAL2, ACTA2, MOCOS, NKAIN2, B3GNT7, CLCNKA, ANKRD1, L3MBTL1, NPW, CLDN10, P2RX6, ZNF185, SS18L1, SPTLC3, RUNX1, NMRAL1, ASB4, MMP19, IL21R, PCK2, DSP, TAF7L, ETS1, SSPN, F3, ISM2, EMILIN1, C10orf67, SERPINF1, TRPV4, GALC, ATP6V1E2, ZCCHC18, GALNT5, PADI3, ADCYAP1, PLEKHB1, TIMP4, TOGARAM2, CAVIN1, ACO1, LTBP2, MEDAG, ALDH1A3, IL16, SH3BP1, KLF3, SACK1H, TMEM100, MXRA5, SPRY4, AKAP14, PRICKLE3, ANXA11, SPARCL1, ETV1, LOC102724560, PRR4, ZNF257, APOBEC3C, LOXL2, JPH2, SERPINH1, P2RX7, ADRA1D, C12orf42, SUCLG2, TBXA2R, NFIX, ABI3, GAL, VAMP5, EFNB2, COL14A1, AFAP1L2, ALDH3A1, APOA1, CAV2, PRR13, NOMO3, SP6, GALNT12, PPP1R3B, TTC22, RALB, CCL2, LPL, LBX2, PAM16, LGALS1, ZBTB49, PAQR7, NAIP, TNFRSF10C, OSTN, CDC42EP1, PNPO, MORN5, WFDC2, HNF4G, FBN2, ITGB6, TPD52L1, PPM1N, SST, GALNT17, FOSL2, MMP23B, PCED1B, COTL1, NMI, POPDC3, IFI35, PEAR1, GXYLT2, TRIM14, DGCR6, UNC93B1, GMDS, HTATIP2, HSPB8, ELK3, IGFBP3, MMP10, RNF125, TLR6, CXCL3, SBK2, PHGDH, LAMB1, TIMP1, GDF10, KRT8, DIRAS3, SYNPO, MET, PLOD2, RASSF9, C9orf40, GALNTL6, ATP8B1, RASGRP3, CEP295NL, CYS1, SLCO4C1, IFIH1, USHBP1, KCNN4, RAMP1, CACNA2D4, RASGRF2, PIK3R5, PROS1, KIF25, SNAI2, ESPNL, FNDC1, IL23A, IFITM2, SAMD3, HACD4, LMOD1, HAS2, GREM1, CTHRC1, STK32B, BST2, GRAMD2A, RBM6, ARSI, P2RY4, GBP5, ARHGAP15, PLOD1, SLC23A3, CCDC85A, S100A11, CASP8, PRRX2, MYL9, ADAM21, CXCL16, LAMC1, B3GLCT, CD109, IGFBP5, AMPD3, TC2N, CCDC33, DCDC2, RRAS, FAM81B, FAM90A1, CCN2, DOCK2, SIX2, STEAP1B, LOXL4, EREG, SYTL5, DUSP6, MARVELD1, SOD3, PAPSS2, EBLN2, TFPI, MARCO, MYOF, SYCE2, SLFN5, FAM50B, MEOX1, FIBIN, C22orf15, RNF135, FIBCD1, STEAP3, C2CD4B, S100A6, PLGLB1, CALHM6, MMP9, EMP1, SNAI3, CALB1, S100A10, ZCWPW2, SRPX2, LAPTM5, MLKL, A2M, TLR4, IGFBP7, ITGA8, NIBAN1, SLC39A4, ABCA8, AGPAT2, IFIT3, GPX2, CDH6, NPIPB8, PLXND1, RHBDF2, NQO1, CAV1, FN1, CD248, HBG2, PLEKHG6, NID1, MARCHF10, TGFB1, GMPR, TRAF1, NEDD4, APLN, ELF4, HSPA5, HLA-DMA, EGF, GSN, LRAT, METTL13, NRG2, CYB5R2, TGM1, GPR37L1, VSTM2B, TXNDC2, ASB2, FAR2, NPIPB11, FLI1, CTF1, OAF, CD6, CCNL2, NEURL3, TRAF3IP2, CTSO, LAMA4, SYNJ2, MEIS2, OLFML3, CD302, HLA-DPA1, ADA2, S100A16, FAM86B1, OIT3, MARVELD3, ARSJ, TAGLN2, NOD2, HLA-DQB1, ZNF382, GSAP, PRSS23, OAZ3, BMP2, SDSL, B3GNT9, GSDMD, TLR1, SERPINB1, S100A2, ISLR, EVC2, EIF5A, MRGPRF, KANK4, TGFBR2, TTLL13, TSPEAR, DDIT4L, KCTD14, ABCB4, ABLIM1, IL2RB, P3H2, RNF144B, FTH1, COL1A1, EGFL7, GTF2E1, INHBE, SERPINA5, SERPINB6, KDR, TRPC6, RASL12, C1orf74, ANO3, CYTL1, BCAT1, PPP1R14C, TMEM71, TMEM144, BGN, PCDHGA2, LSMEM2, RBM43, LOX, TEAD4, SCARF1, EDNRA, ZBTB38, ADGRL4, RAB5C, RNF212, MMP2, EFCAB13, SHISAL2A, TFPI2, VASN, PTPRQ, ETV5, OXGR1, ACOT4, ITGB3, ECM2, NPAP1, COL5A3, ABCG2, IL1A, POU5F2, MIXL1, C3orf80, MX2, ZNF208, LRRC37A2, KDELR3, HOXB2, ANXA1, PLLP, CLDN6, TCERG1L, GSC, HLA-DMB, MTFP1

Column: 41380_2018_292_MOESM14_ESM.xlsx-nde1_deseq2_results_fpkm_csv-Gene_name
Caption: of the top 20 most significant up and downregulated genes are shown (Supplementary Figure **6**)  Supplementary Table 6
Genes (437): RAB5C, ABCA8, GSAP, STEAP3, NPAP1, LOXL2, PAQR7, TRPM6, CAV2, LOX, FAR2, CHST8, RNF144B, SNAI2, GALNT12, C4B, GALNT17, WFDC2, USHBP1, PCDHGA2, NOD2, CAVIN1, MXRA5, ADGRL4, RHBDF2, TMEM144, CLTRN, ZNF257, PRSS23, TTLL13, AGPAT2, ZAP70, NT5E, RASL12, GDF10, STC1, CLDN6, OSMR, TGM1, GMDS, SYNPO, TNFRSF10C, OSCAR, POU5F2, ISM2, ITGB6, GALNT5, NPIPB8, SERPINB6, ARSI, TRPV4, APLN, PLGLB1, PLLP, ETV4, RRAS, GSC, PLOD1, CXCL6, MARVELD3, MET, FAM50B, AKAP14, TGFB1, ARHGAP15, HTATIP2, AMPD3, BCL2L12, ADA2, PRR4, DDIT4L, CD109, NIPAL4, RALB, GPD1, PPP1R14C, MTFP1, FIBCD1, LAMC1, LAMB1, SLC39A4, NID1, CDC42EP1, DOCK2, ETS1, S100A16, MARVELD1, CACNA2D4, DUSP5, ABI3, ZBTB49, MRGPRF, S100A3, RNF125, INHBE, SYTL5, C1orf74, ELF4, EMP1, ANKRD1, HSPB8, PRRX2, GTF2E1, SYNJ2, HACD4, ZNF208, P3H2, SLFN5, PLOD2, HLA-DQB1, HNF4G, CYS1, TFPI2, OR9A4, TRPC6, ZNF575, S100A6, FLI1, CARD11, ACTA2, NIBAN1, CAV1, KIF25, LBX2, LTBP2, PPP1R3B, B3GLCT, TMEM100, TCERG1L, GPR37L1, IL2RB, GREM1, MMP23B, CD6, TAF7L, S100A11, TM4SF18, ALDH1A3, CYB5R2, ECM2, RBM6, MMP19, POPDC3, VSTM2B, BGN, ANO3, VEGFD, TIMP1, MEDAG, AFAP1L2, C3orf80, EFNB2, VAMP5, NPW, ANXA1, CALHM6, NPIPB11, PLXND1, SNAI3, PLEKHB1, HLA-DPA1, PCED1B, SERPINH1, DUSP6, TRAF1, LMOD1, SERPINA5, BST2, FOSL2, PADI3, RAMP1, KDR, PLEKHA4, MOCOS, HLA-DMA, KANK4, CCN2, DGCR6, FNDC1, CCL2, C22orf15, LPL, IFI35, LAMA4, PROS1, TAGLN2, IL16, GSDMD, LOXL4, KCNJ2, SOD3, UNC93B1, EFCAB13, KCNH1, ESPNL, EBLN2, TC2N, FAM81B, ZBTB38, B3GNT9, CTF1, CXCL16, ASB2, CEP295NL, TRAF3IP2, CLCNKA, ADCYAP1, ZNF185, RNF212, RASGRF2, FIBIN, EDNRA, PIK3R5, IGFBP3, DCDC2, KCTD14, ABCC3, TNFSF12, TFPI, ZCWPW2, CCNL2, PPM1N, NMRAL1, ACOT4, B3GNT7, RBM43, EMILIN1, TXNDC2, SCARF1, SYCE2, ALDH3A1, CD248, SPTLC3, KRT8, PRR13, GALNTL6, MEIS2, ETV5, APOBEC3C, SS18L1, GPX2, TNFRSF1A, CCDC85A, MX2, SP6, TBXA2R, ABLIM1, KDELR3, ISLR, ACSS3, EVC2, HLA-DMB, CALB1, ZCCHC18, OSTN, TMEM71, MORN5, ACO1, P2RY4, JPH2, TOGARAM2, ABCG2, MMP9, SIX2, L3MBTL1, VASN, SLCO4C1, HAS2, NEDD4, LSMEM2, OLFML3, GAL, LRRC37A2, KCNN4, STEAP1B, ARSJ, METTL13, LGALS1, LMCD1, FN1, SPRY4, EGFL7, HSP90B1, BMP2, TRIM61, SHISAL2A, RAB13, IFIH1, TPD52L1, NPIPA1, NPIPB3, PNPO, NFIX, P2RX6, ANXA11, DIRAS3, COL14A1, SUCLG2, ITGA8, MYOF, GLA, PCK2, ATP8B1, C2CD4B, IFITM3, PAPSS2, OAZ3, C12orf42, NAIP, COTL1, ZNF382, GXYLT2, ELK3, SH3BP1, SPARCL1, SERPINB1, FBN2, TTC22, EGF, PAM16, CCDC33, APOA1, CDH6, C9orf40, A2M, LAPTM5, PLBD1, CCDC80, TMEM184A, MLIP, TRIM14, MARCO, FTH1, SRPX, EREG, EPCIP, IL1A, ALKAL2, S100A2, ADRA1D, EMILIN2, PAK6, OIT3, TNC, SST, CCDC68, HOXB2, F8A1, SSPN, IL21R, IFIT3, PRICKLE3, BCAT1, OAF, PTPRB, SDSL, IGFBP7, GMPR, F3, HERC6, EMG1, LRAT, HSPA5, SBK2, SERPINF1, SACK1H, NEURL3, NKAIN2, TLR1, CYTL1, S100A10, CPS1, FAM86B1, COL28A1, MMP10, GALC, MLKL, C10orf67, CASP8, SAMD3, ITGB3, MT-ND6, MEOX1, ETV1, CXCL3, PHGDH, CD302, STK32B, P2RX7, GRAMD2A, SLC23A3, NRG2, TEAD4, GBP5, TSPEAR, ATP6V1E2, FILIP1L, KRT18, MYL9, TLR4, RUNX1, CLDN10, GSN, MIXL1, DSP, COL5A3, HBG2, COL1A1, KLF3, FAM90A1, NOMO3, IL23A, TGFBR2, PLEKHG6, RCSD1, NQO1, OXGR1, CTHRC1, CTSO, RNF135, NMI, ASB4, TIMP4, ABCB4, PEAR1, MMP2, EIF5A, TPM2, SPOCK1, RASSF9, SRPX2, ADAM21, RASGRP3, PTPRQ, TLR6, IFITM2, IGFBP5

Column: 41380_2018_292_MOESM16_ESM.xlsx-nde1_deseq2_results_fpkm_csv-Ensembl_ID
Caption: carried out differential expression analysis for each case separately compared to controls (Supplementary Tables 6–**8**)  Supplementary Table 8
Genes (242): NEU1, LRRN3, SLC31A1, IQCC, PABPC4L, RAG1, PDXDC1, B3GNT4, EME1, SAR1B, SRP54, MAP10, FERMT3, INSYN2B, ARF4, ZNF311, NPY, IGSF5, FGF12, CASTOR1, GNPAT, ITPKB, TNFSF9, IFIT3, CCDC160, RNF170, KHDC4, LARGE2, IFT20, LHX2, DENND1A, ZFP90, HPDL, USP36, IGSF1, SLC2A14, FBXO43, MAST4, GCHFR, HLA-DPA1, ERI1, ANGPT1, ZNF681, HASPIN, KCNG3, EPHA7, MAGEH1, LLGL2, TLE2, GPX7, GPR68, BUB1B, ESRRG, CCNF, ZFP82, PABPC5, GNL2, DGKB, CD70, DPH7, PCGF1, SIAH3, DOCK10, PSMD5, INPP5D, CCDC9, ZFP41, AFF3, PUS7L, NCAPH, ZNF598, FPGT, SQLE, IRAK4, ZNF658, VIPR2, CDK20, COG3, NPIPB2, CERS1, ADGRL2, RERG, TYW3, DES, GNPNAT1, SLIT3, CDCA2, LYNX1, PHETA2, DIS3L, ARK2N, ACCS, TUBB8, GOPC, DDX24, ABCC3, AKAP17A, ELMO3, ARHGEF39, MEIS2, PIP4K2A, DARS2, PDE4B, MKNK2, SPC24, LDB3, RFC5, CEP19, ZNF382, ZC3H11A, KBTBD3, ZNF813, DEPTOR, FDXACB1, POLA2, ADD3, ZNF835, OCLN, FAM50B, CHURC1, NOS2, ZNF225, LAMP5, SPARCL1, YKT6, ZFP62, SKA1, NUDT6, TRAM1L1, OIP5, RPUSD3, PPP1R3C, MNS1, PTGR3, DUSP19, RIBC2, BICD2, DEPDC1, HEATR1, EFCAB11, IFIT1, NELL1, ZNF350, DNAJB2, DLX6, DHFR, JHY, LYRM7, LPAR6, RNASEL, TRMT1L, ZNF287, ARV1, ZNF429, MYRIP, NEDD4, CRYZ, CRX, DHFR2, MGAT4C, C10orf88, HM13, DLK1, ABCD2, SNRPN, C17orf100, C1orf74, MINDY2, THAP5, ZNF502, ZNF518B, FHIP1B, PRIMPOL, FBXO4, PAQR8, ZBED8, DEDD2, TMLHE, SRR, KANK4, PIGP, KIF14, SSPN, SHH, CARMIL1, ERMARD, FAM111B, CAPN6, MBOAT1, DUS4L, ZNF132, P2RX6, FAM86B2, MPV17L, GP5, SUOX, TSPYL5, SLC39A4, CCDC90B, TIGD4, COL22A1, MRAP2, SYNGR3, THOC7, SPOCK1, NPC2, SAPCD1, HIF3A, TMEM168, TRIM45, MLH3, TJP3, ERCC6L, DHRS4L2, ABLIM1, FXYD5, OXSM, ORMDL3, ENPEP, GPC3, GLA, TRANK1, NBPF3, ALG6, CLMN, CDK5RAP1, ENKUR, JAKMIP2, SPTY2D1, PSPN, CDC25C, GMEB1, HTR2C, TUSC2, ZNF229, ADRA1D, CEBPZOS, SLU7, CDH1, DCLRE1A, THEM6, MAOB

Column: 41380_2018_292_MOESM16_ESM.xlsx-nde1_deseq2_results_fpkm_csv-Gene_name
Caption: carried out differential expression analysis for each case separately compared to controls (Supplementary Tables 6–**8**)  Supplementary Table 8
Genes (243): RERG, THOC7, SPC24, MNS1, TJP3, MAP10, C1orf74, USP36, GPC3, ABLIM1, POLA2, ALG6, ZNF132, DIS3L, BICD2, PTGR3, LAMP5, GPX7, TNFSF9, CDK5RAP1, DHFR2, CDH1, IGSF1, CDK20, CEP19, NEDD4, TRMT1L, PIGP, OCLN, CCDC9, CRYZ, ZNF835, SSPN, PDXDC1, TUSC2, ZNF225, CCDC90B, ZNF502, DCLRE1A, MKNK2, DOCK10, MAOB, PIP4K2A, TMLHE, C17orf100, ANGPT1, KIF14, NCAPH, PAQR8, ADRA1D, MYRIP, SLC2A14, INPP5D, HIF3A, CRX, GPR68, GLA, DHFR, KHDC4, MRAP2, RPUSD3, CCDC160, ADGRL2, FPGT, ZNF813, CAPN6, IFT20, DEPDC1, EPHA7, ARV1, FGF12, CHURC1, TRAM1L1, NUDT6, JHY, THEM6, MGAT4C, FAM86B2, PHETA2, ELMO3, PUS7L, GNPNAT1, OIP5, NPC2, TMEM168, ZNF350, TYW3, IFIT1, ZFP90, CEBPZOS, IGSF5, CLMN, JAKMIP2, ABCC3, SAR1B, TUBB8, FBXO4, NPIPB2, GCHFR, FERMT3, LYNX1, LARGE2, ENPEP, CCNF, KCNG3, LRRN3, DLK1, SLC31A1, KANK4, FAM50B, CERS1, PDE4B, SLU7, SLC39A4, ZNF311, ORMDL3, CDCA2, SLIT3, NOS2, CDC25C, SRR, SKA1, RAG1, ZFP82, CD70, FBXO43, ENKUR, DUS4L, DEPTOR, ZNF382, SUOX, COL22A1, C10orf88, LPAR6, LDB3, SYNGR3, GOPC, DEDD2, ZC3H11A, KBTBD3, SRP54, AFF3, PABPC5, GNL2, IRAK4, SNRPN, MLH3, TIGD4, NELL1, THAP5, MAST4, HLA-DPA1, PPP1R3C, GP5, SPARCL1, PSMD5, OXSM, TRANK1, IFIT3, ERMARD, ARHGEF39, FDXACB1, TLE2, MEIS2, ERI1, ZNF518B, PRIMPOL, ZBED8, DARS2, ZNF429, ADD3, HASPIN, RIBC2, RNF170, HM13, TSPYL5, VIPR2, ZNF287, FAM111B, DLX6, ZFP62, ARF4, LYRM7, GNPAT, ZNF229, MPV17L, ARK2N, AKAP17A, EME1, ZFP41, DENND1A, ITPKB, CASTOR1, FHIP1B, BUB1B, ZNF681, HTR2C, DHRS4L2, DES, LHX2, RNASEL, ZNF598, DNAJB2, LLGL2, DUSP19, COG3, MBOAT1, MINDY2, P2RX6, FXYD5, CARMIL1, NPY, B3GNT4, INSYN2B, DPH7, ABCD2, NEU1, SHH, SIAH3, GMEB1, PABPC4L, SPTY2D1, YKT6, PCGF1, EFCAB11, ESRRG, HPDL, TRIM45, F8A1, RFC5, ACCS, MAGEH1, SPOCK1, IQCC, PSPN, DDX24, SAPCD1, DGKB, ZNF658, NBPF3, HEATR1, ERCC6L, SQLE
